Source: Rummagene, which extracts columns of genes from supplementary tables. Genes are given as human symbols even where the study used another organism, and not in the table's order.

Genes (6): DIO2 TSHR AR VDR FCGR1A PTP4A3
Column: v1.xml-Table_1-Locus

Paper: PMC3880797
